Paper: PMC7593556
Source: Rummagene, which extracts columns of genes from supplementary tables. Genes are given as human symbols even where the study used another organism, and not in the table's order.

Column: main.nxml--Experiment_Name
Caption: for the transcriptome sampling with their corresponding applied flow rate conditions is given in **Table 1**  List of the Culture Conditions and Identifiers for Samples Subjected to Transcriptomic AnalysisControlTFF3TFF6TFF12TFF13ATF2ATF1ATF4ATF5ATF6ATF15
Genes (6): ATF4, ATF5, ATF6, ATF1, TFF3, ATF2

Column: mmc6.xlsx-Sheet1-Unnamed_1
Caption: are represented in Figure 4B. These are associated with cytoskeleton reorganization and DNA damage (**Table S5**)  Table S5. List of Genes with Expression Associated with Shear Stress, Related to Section Shear Stress-Related Cytoskeleton/Cell Adhesion Reorganization and Cell Death and Figure 4
Genes (130): SHBG, MPC2, EIF2D, EXOSC10, PKN1, FOXA3, TMSB15A, SLC36A4, ESCO2, SNAP47, CHAC1, ARHGEF1, SAMSN1, YARS1, HEATR6, CMTM5, PES1, FKBP14, IDI1, AKIRIN1, IDH2, NOP10, SLC39A4, OXA1L, HSPA1A, WDR36, C1QL1, ID2, HUS1B, FRMPD2, PRMT5, RPS27L, CHAC2, SEC14L1, VEGFA, TMSB15B, BANP, ALDH1L2, DOCK6, FREM1, KRTAP19-1, DDT, RIOK1, KIF19, SHMT2, SLC3A2, ATF4, RILPL2, PRADC1, CDCA3, SLC6A9, RAD51C, JAML, MTHFD2, DBI, SLC43A1, PNP, PDCD6IP, TRPM4, CHAF1A, XBP1, NCLN, ACTA2, RHOB, PPAN-P2RY11, GNL3, TSC22D3, OLFML3, FAM76A, BAX, C16orf86, SNRNP25, TNFRSF12A, NOB1, SLC7A5, DAP3, TUBE1, SPOCD1, JMJD1C, ASNS, GUK1, CREB3, CPXM1, DKK1, STC2, CEACAM19, TM9SF4, GLMP, SLC8A3, SARS2, CTH, PRKRA, RPN1, PISD, CETN2, HSF2, FOXC2, SLC4A1AP, CYS1, POLL, PCK2, CSTF1, CALML4, COL11A1, CDKN1C, TPM2, E2F6, UBP1, CEBPB, SLIT2, GGA1, MRPS5, NT5C, CTDNEP1, ZNF384, HOXB9, LRRFIP1, ALG3, CNN1, PSAT1, PTH, NARS1, CCNK, GON4L, NREP, TRPC4, ZFP90, CDC26, RTL8C, DDX5

Column: mmc5.xlsx-low_ShearStress-ALDH3B1
Caption: high, and control shear stress conditions – Data in Tables S1, S2, S3, and **S4**  Table S4. Genes Expressed at Specific Shear Stress Levels: Low, High, No Shear or High and Low, Related to Section Shear Stress-Related Cytoskeleton/Cell Adhesion Reorganization and Cell Death and Figure 3
Genes (203): TMPRSS5, IL20RB, ANKRD24, SPINK9, LOC102724428, CFAP95, CASP4, STUM, SLC7A7, GLYATL2, ANKRD65, TAPBPL, C1S, NEFM, APOL1, APOM, CPNE4, ZC3H12B, LGR5, LAT, SAMD15, NDUFC2-KCTD14, RAX, ADHFE1, SLC6A16, PFN4, IL17RE, BTBD8, WIF1, EXOC3L1, PDE2A, CHRNB4, HTR7, CFAP61, FAM20C, ALG1L2, BEAN1, CD207, METTL24, C6orf118, SPAG17, CEL, NXPH2, SCN8A, ATP8A2, CATSPERG, FBN3, CHST4, MROH6, MORN5, KCNMB3, PCDHGB2, OXTR, C8orf48, COL14A1, SULT6B1, JMJD7-PLA2G4B, ADPRH, ZBTB8B, MAK, ANK1, SYN3, CPNE5, CERKL, FREM2, SLC6A1, ITGB3, MYLK3, CUX2, STIMATE-MUSTN1, MYO15A, TTC23L, RYR1, TMPPE, MEGF6, HPX, BNIPL, RASGRP3, SALL3, IL1R1, CCDC184, CYP27B1, MNMIP1, UNC80, LRRK2, SFTA2, ICAM2, RIN2, CFAP46, SCIN, CRPPA, NTM, LRRN4, CCDC183, HHIP, HLA-DQA1, AFF2, CACNA1D, FAM90A1, SLC9A2, GPR156, FRY, CD163L1, LOC100996401, SYTL3, NR4A3, PRODH, KRABD2, HGF, HTR1D, RAPGEF3, SVOPL, AQP4, CRYBB3, PLAC8L1, CFAP99, OVGP1, CRYBA2, KCNC1, DNAAF8, FLVCR2, WDR86, TSNAXIP1, SERTM1, MCTP2, SDCBP2, LMNTD1, GDF6, TTC36, ADGRF3, CLUL1, TMEM191C, ANKRD63, RIMBP3, KCNB2, FOXD4, RNF103-CHMP3, IGFL4, PCDHAC1, GLIPR1L2, VPS52, TYW1B, BANK1, MARVELD2, SPMIP6, ROPN1L, TLR3, TREX2, CORO2B, TAL1, HTR3A, FOXL1, TLCD2, PAG1, GABRP, MORN3, DTX4, GNRH2, H2AC16, COL19A1, SPON2, NUAK2, PCDHB14, CAPN3, KLHL30, COL4A4, IFI16, PLPPR4, RNF207, ZNF572, FN3K, LRRTM2, B3GAT1, DRAXIN, LAMB3, C3orf18, JAK3, NYAP1, NDUFA7, SEMA6D, CFAP96, SYT2, SPMIP8, NUTM2B, NPR2, FGD5, SAP25, FRK, PREX2, MYO7A, AHNAK2, ZNF28, OLFM1, FANK1, GRIK4, LIAT1, LYG1, ALDH8A1, INSL6, TGFA, NTF3, GLYATL1, TSSK3

Column: mmc5.xlsx-high_ShearStress-YBX2
Genes (107): CCL26, FXYD2, FAM227A, SCGB3A2, CCDC13, SMIM17, RIC3, SPP1, CD72, ZNF630, PIP5KL1, DNHD1, EMP1, NMNAT2, PDE1C, ARC, ANKLE1, IL31RA, LCK, PTPRN, PPEF2, MYL11, LSMEM1, TNFSF13, GPR143, ACP5, CD7, PSD, GBP1, SRPX2, NUPR1, TM6SF2, TRHDE, CNGA1, EFCAB5, NR5A2, PDE4B, TEX35, ZNF737, GUCA1B, CXCL1, KLHL10, DUSP8, CAPN8, C3, STX1B, HYDIN, GPD1, EXPH5, GRIK2, ST8SIA5, CARMIL3, C14orf39, ADAMTS6, GZMB, GPRC5A, ADAMTSL1, SPOCD1, TOX, RGS11, SYNPO, SMN2, AMT, AOC3, SLC8A2, GRID2IP, RFPL4A, PHYHIP, NPIPB11, ACAP1, TMEM212, FAM167A, CACNG4, IKZF3, SLC4A5, NOMO1, ZNF559-ZNF177, ENTPD1, IRF8, TRIM66, PRDM1, ZFP2, IL10RA, GOLGA8M, ZNF177, RASAL1, KLK13, ITGAX, VGF, FOXN4, KCNA3, MUC12, LRRC37A, ADM2, EGF, MLH3, GDAP1L1, MEGF10, ENO4, MYL4, PRR4, SPI1, TMEM240, ARHGAP40, CTSS, PTPRO, APOBEC3D

Column: mmc5.xlsx-control-VSIG1
Genes (54): INCA1, FOXA2, LYPD3, CFHR1, KRTAP19-1, CXCL3, NOG, C16orf89, MYCN, HAS2, C1QTNF4, COXFA4L3, KCNJ3, NANOS3, GNG8, CLDN7, HCST, FEZF1, PSPN, RBP7, LPAR4, EMILIN2, FCGR2A, PCDHGC4, RGS7BP, PRCD, CHST13, CFC1, CKM, CRYM, DES, FBXO24, INKA1, VSIR, TICAM2, NHLRC1, NTNG1, NAPSA, TMEM154, AQP11, P2RY2, PGAM2, SPANXN3, HPCA, PTGER1, MEIG1, APOD, DRC2, DNAJC28, DKKL1, ODAD3, EFHB, EVA1C, FCGR2C

Column: mmc5.xlsx-low_high_ShearStress-ABCC8
Genes (162): F2RL2, ZBED6, ALPK3, IPCEF1, TEX15, WNK4, COL21A1, TMEM40, INHBE, BATF2, TNFRSF13C, CTSK, TAC4, VGLL3, WDR31, PDE8B, KLHDC8A, GOLGA8H, CIMAP3, SERPINA10, MAT1A, ABHD14A-ACY1, FLRT1, IKZF2, KIF27, RAB40A, TNFAIP2, TEX14, MAML3, NEDD8-MDP1, KLHL32, KCNE4, RBAK-RBAKDN, SPOCK2, PLCL1, PARP14, ZNF699, LGI1, ZNF780B, PRICKLE2, BRICD5, IKZF1, VWCE, PCDH17, C5AR1, SPRED3, AQP1, NAALADL2, SETBP1, ABHD16A, TRIM26, PTPN22, ZNF407, RFX3, DNALI1, LPAR5, MROH8, CLCF1, ARK2C, DDI2, MYRIP, PTPN20, NHS, GOLGA8N, CYP1A1, NFASC, AURKC, NEK10, APLF, L1CAM, RNF152, SRGAP1, CRYBG1, CPEB2, BTBD8, PVRIG, SAMD9L, SHBG, RIN1, H2AC15, PMFBP1, EFEMP2, ERBB4, TNFAIP3, NLGN3, CFAP43, NEDD9, PGCKA1, LOC102724200, ZNF671, ACVR1C, BSN, STARD9, HELB, IGIP, SP100, TGFBI, ZNF808, FILIP1L, NBPF10, ZNF365, PSG4, TLE6, ZFHX4, CPEB3, HLF, CHRNA9, GNAO1, ARHGDIB, MTCL3, CFAP44, CFAP210, DNAH1, LRRC69, ARHGAP20, SLC6A13, GIPC3, ITGA1, NFIB, GPR3, C3orf70, HAP1, LOC107987545, TTC39B, ECM1, ZNF221, FMO5, FAM81B, AKAP6, TNS1, GPRIN3, SCN4A, GAN, ARHGAP31, OR2A7, ALDH1L2, CMTM1, NIPAL2, ZNF460, PCDHB13, CHIC1, GABRG2, KLLN, GDPD3, PHACTR3, WNK3, CBLN1, ZBTB37, TVP23C-CDRT4, GLB1L3, GBGT1, C1QTNF3, DOK3, CTAGE4, ITGB4, FRRS1L, ANO4, MYOF, EXOC3L2, HMSD, NFATC2, NEUROG2
